Paper: PMC9139575
Gene lists read by software from the paper's tables and supplementary files (Rummagene). Names were converted to human gene symbols, whatever the organism studied; row order is not kept.

Column: cancers-14-02495.nxml--Unnamed_0
Caption: IHC markers in the 146 NED cores and 65 non-NED cores is summarized in **Table 2**  Immunoprofile of neuroendocrine cores and non-neuroendocrine cores from small cell neuroendocrine carcinomas of the urinary tractSYPCGACD56CD117INSM1NSESOX2TUBB2BSSTR2p53RbEGFRCK5/6CK14CK20FOXA1GATA3
Genes (13): SSTR2, CGA, SYP, TUBB2B, KIT, NCAM1, SOX2, INSM1, KRT14, GATA3, FOXA1, ENO2, EGFR
